Paper: PMC5315542
Gene lists read by software from the paper's tables and supplementary files (Rummagene). Names were converted to human gene symbols, whatever the organism studied; row order is not kept.

Column: tp2016159a.nxml--Post_hoc-value
Caption: expression results comparing the three groups (SCZ, BD and healthy controls) are reported in **Table 2**  2−ΔCrt values of the 12 genes in the antipsychotic-naive SCZ and BD patients and controlsGeneAKT1COMTDGCR2DGCR8DICERDISC1DROSHAMBPNDEL1PAFAH1B1TNFUFD1L
Genes (11): AKT1, COMT, DGCR2, DGCR8, DISC1, DROSHA, MBP, NDEL1, PAFAH1B1, TNF, UFD1
